Paper: PMC11786490 (part 1 of 2)
Source: Rummagene, which extracts columns of genes from supplementary tables. Genes are given as human symbols even where the study used another organism, and not in the table's order.

Column: 12864_2025_11291_MOESM2_ESM.xlsx-Table_S1-Table_S1_The_Sequences_of_qPCR_primers_used_in_this_study
Genes (7): ACSL4 ANGPT2 FTH1 MYC PGK1 TF YTHDF2

Column: 12864_2025_11291_MOESM2_ESM.xlsx-Table_S5-Unnamed_1
Genes (30): ADCY7 ANGPT2 AURKA BICC1 BLCAP CBS CCNB2 DAZAP1 GRB10 HAVCR2 HSF2BP KALRN KLF1 KPNA6 MASTL MLH1 NAA60 NLRP5 OXTR PABPC1L PARN PDE3A PLK1 PSMC3IP SEPTIN1 SIRT2 TUT4 UBB WEE2 WT1

Column: 12864_2025_11291_MOESM2_ESM.xlsx-Table_S6-Unnamed_1
Genes (204): ABCD2 ABHD18 ACSL5 ACSM3 ADAM22 AK6 ALB AMIGO2 ANAPC10 ANGPTL3 ANXA10 APOOL AREG ARSJ ATP23 ATP5MK B2M BBIP1 BBOX1 BDH2 BEX5 BLOC1S6 BORCS7 BTG3 C1D CALB1 CCDC148 CCDC175 CCL2 CCNC CCSER1 CD69 CEBPZOS CEP19 CETN3 CHAC2 CLEC6A CLRN1 CMC1 COL24A1 COXFA4 CPNE8 CRISP3 CXCL8 CXXC4 DBI DBT DEFB129 DHX15 DMRTA1 DNAAF6 DNAJC24 DNTT DPP10 DRC8 EAF2 FABP9 FAM53B FASTKD1 FGL2 FKBP7 FKTN GKAP1 GLS GMFB GNGT1 GPX8 GSAP GXYLT2 H2AZ1 HEMGN HERC4 HIBCH HMGN5 HS6ST2 IGFBP7 IGIP IKBIP IL18 IMMP1L INPP4B IRX2 KANSL1L KBTBD3 KGD4 KLF10 KRT10 KRT222 LLPH LPAR6 LRRC72 LRRTM4 LSM5 LSM8 LXN LYPLA1 LYRM7 MBIP MBNL1 MCTS1 MDGA2 MGST1 MITD1 MMADHC MPP4 MRLN MRPL33 MRPL42 MRPL47 MRPS18C MYC MYOZ1 NDUFA5 NDUFB3 NDUFB4 NDUFB6 NDUFS4 NKAIN2 NT5E OGN PAXBP1 PCLAF PDCD10 PDGFB PFN2 PLA2G1B PLSCR5 PMCH PMP2 POLR2K PPIL3 PPP2R5A PPP3CB PRDM10 PRL PSMA1 PSMA3 PTH QRFPR RAD9B RGS18 RHOB RIDA RNF11 RORB RPAP3 RPL17 RPL22 RPL36A RPL36AL RPL9 RPS12 RPS23 RPS27L RRAGB SCOC SERPINA7 SF3B6 SGPP1 SH2D1A SHISAL2A SLC27A6 SLC2A5 SLC30A6 SMIM18 SMIM26 SMPDL3A SNRPG SPATA1 SPEF2 SPIC ST8SIA4 STAP1 SUB1 SULT1B1 SVBP TBC1D12 TBC1D4 TBK1 TCEAL9 TEX12 TFB2M THAP6 TM4SF20 TM4SF4 TMCO2 TMED5 TNFAIP6 TPRKB TPT1 TSLIG1 TSPAN6 TSPYL1 TXNDC8 UPRT UTS2B VIP VPS54 WASF1 WDR12 ZBTB6 ZFP2 ZNF277 ZNF41

Column: 12864_2025_11291_MOESM2_ESM.xlsx-Table_S7-Unnamed_1
Genes (978): AARD AATF ABCC2 ABHD11 ABHD5 ABTB2 ACACB ACTC1 ACTL7B ACTR1A ACTR8 ADAMTS12 ADAR ADAT2 ADD1 AFDN AFF1 AGBL2 AGO3 AGPAT1 ALAD ALDH8A1 ALKBH2 ALKBH5 ALKBH7 ALS2CL AMER1 AMOT AMZ2 ANAPC11 ANKFY1 ANKRD16 ANKRD2 ANKRD27 ANKRD28 ANKRD39 ANKRD53 ANO2 AP1M2 AP2A2 AP3M2 APEH APP APTX ARF5 ARFGAP2 ARHGAP35 ARHGAP44 ARHGEF18 ARID5B ARPC5L ASB1 ASCC2 ASGR2 ASL ASNS ASRGL1 ASTE1 ASXL2 ATF7IP ATG13 ATG14 ATG7 ATP2C2 ATP6V0A4 ATP6V1E1 ATP6V1F ATP9A ATXN1 ATXN7 ATXN7L3B AURKA AZGP1 B4GALT5 BAG5 BARX1 BCKDK BCL2L11 BGLAP BICC1 BICDL1 BIN3 BMAL2 BNIP1 BOLA1 BORCS5 BORCS8 BSX BTG2 CACNA1E CACUL1 CALB2 CALCR CALR3 CAMK2G CAMSAP1 CAPS2 CARS2 CASC3 CBR3 CBX1 CC2D1B CCBE1 CCDC117 CCDC149 CCDC60 CCL16 CCL19 CCNO CCNT1 CCSAP CD300H CDA CDCA5 CDCA8 CDIP1 CDKL5 CDKN2A CDPF1 CDS2 CELF6 CENPT CEP85 CEP89 CFAP410 CFAP91 CGNL1 CHD7 CHD8 CHKB CHMP4B CHMP6 CHRNA9 CHST11 CIB2 CINP CKAP2 CKAP5 CKB CLASP1 CLDN12 CLEC10A CLINT1 CLIP1 CLRN2 CLSPN CMTR1 CNNM2 COASY COIL COL2A1 COMMD4 COPS6 COPS7B COQ9 COX4I1 CPA4 CPA5 CPNE1 CPNE2 CRABP1 CREB3L2 CRTC2 CRYBA2 CRYBB1 CSKMT CSNK2A1 CSNK2A2 CST6 CSTB CTDSP2 CTNNA1 CTNNBL1 CTSZ CUL1 CUL2 CUL4A CYSTM1 CYTH1 CZIB DAB1 DAP DAP3 DBX2 DCAF7 DCLK2 DDX24 DDX42 DERL1 DGAT2 DGKD DGKI DGKZ DHDDS DHX32 DHX8 DIRAS2 DISP3 DLGAP4 DLK2 DNAJC16 DNAJC28 DNAJC7 DOC2B DOCK1 DOCK5 DOCK6 DOCK9 DRC2 DTX2 DTYMK DUSP23 DUSP29 DYNC1I1 DYNLRB1 DYTN E2F1 E2F7 EDARADD EDF1 EEF1D EHBP1L1 EHD4 EIF1AD EIF3C EIF3D EIF3G EIF3I EIF4E2 ELOA ELOVL2 ELOVL4 EMC9 EMG1 EMX1 ENDOD1 ENDOG ENHO ENKUR ENPP4 ENTPD4 ENTR1 EP300 EPB41 EPB41L4A EPHA10 EPHA4 EPN2 EPRS1 EPS8 ERCC5 ERCC6 ERGIC1 ESPN ETFB ETV3 EXOC3L1 EXOC7 EXOSC4 EXOSC6 EXOSC7 EXT1 EZH1 FADS3 FAHD2A FAM107A FAM168A FAM81A FANCF FARS2 FBXO10 FBXO21 FBXO25 FBXO34 FBXO45 FBXO6 FBXO7 FDPS FDX2 FER1L5 FGGY FIS1 FKBP1B FKBPL FOXI3 FOXK2 FOXR1 FRMPD1 FSTL4 FUOM FXYD5 FYCO1 FYRD1 GABPB2 GABRA3 GADD45GIP1 GARIN5A GAS7 GBF1 GCAT GDI2 GDPGP1 GFRA2 GGA2 GGA3 GHDC GINS2 GIT2 GK5 GLUD1 GLYR1 GMEB1 GMPR GNAQ GNL2 GNS GOLPH3 GOSR2 GOT2 GPAT2 GPATCH8 GPBP1L1 GPR107 GPR15LG GPRC5C GPT2 GPX3 GPX4 GRB2 GRM4 GRTP1 GTPBP4 GUCA2B HADHA HAGH HAX1 HBEGF HDDC3 HGFAC HIF1AN HMGCR HNRNPUL2 HOMEZ HOOK3 HOXB7 HRAS HSD17B8 HSP90AA1 HTR5A HYOU1 ICA1 IFFO1 IFIT3 IFT122 IFT172 IFT27 IFT43 IGF2BP2 IGFBP6 IL13RA1 ILDR2 ILKAP ILRUN ING1 ING4 ING5 INO80D INO80E INS INTS10 INTS4 INTS5 IPO13 IQCC IQGAP1 IVD JADE3 JAML KARS1 KAT6A KAT7 KATNB1 KAZN KBTBD7 KCNC1 KCNH1 KCNJ14 KCNK7 KCNQ2 KCTD10 KCTD3 KCTD5 KDELR1 KDM1A KDM4A KDM5A KDM7A KHDRBS2 KHK KIAA0753 KIAA1217 KIF13B KIF2C KIF3B KIT KLF1 KLF11 KLK12 KMT2A KPNB1 KREMEN1 KRT19 LAMA2 LCA5L LCMT1 LCOR LEF1 LIG4 LIMA1 LIN37 LMNA LMO1 LMOD3 LMX1B LNX2 LRIG2 LRRC47 LSG1 LSM10 LSMEM2 LTB LYPD1 LYRM4 LZTR1 MACF1 MAGI1 MAML3 MAP1B MAP2K2 MAP2K5 MAP3K21 MAP3K6 MAP4K1 MAPKAPK2 MAPRE3 MAPT MARK2 MARVELD2 MAT2B MBOAT2 MBTD1 MCOLN1 MCU MDM4 MED19 METTL26 MFSD11 MFSD12 MGA MICAL2 MISP3 MKNK2 MLX MMAB MOB3A MORC2 MOV10 MOV10L1 MPND MRAS MRGBP MRPL11 MRPL12 MRPL14 MRPL15 MRPL40 MRPL41 MRPL54 MRPS18B MRPS25 MRPS26 MRPS9 MSL2 MSTO1 MTIF3 MTMR12 MXD1 MYBPC2 MYG1 MYL11 MYL4 MYO5C MZB1 NAA10 NADSYN1 NAPG NAV2 NAV3 NAXD NBAS NCBP3 NCOA1 NCOA3 NDOR1 NDRG3 NDUFA8 NDUFA9 NDUFB7 NDUFS6 NDUFV1 NECAP1 NEDD4L NEIL1 NET1 NFE2 NGEF NIN NIPAL3 NKIRAS1 NKX6-2 NLRP9 NME3 NOL10 NOL12 NOP14 NOP2 NOTCH2 NR1I3 NRBP1 NRN1L NSG1 NT5C NT5DC2 NUBP1 NUDT16L1 NUDT8 NUP214 NUP50 NUP93 NXT1 OAZ2 OAZ3 ODAD3 ODC1 ODF2 OGFOD3 OPA3 OR5J2 OSCP1 OTUD3 OTUD4 OXSR1 OXTR P2RY12 PABIR2 PABPC1L PAF1 PAFAH1B3 PAK1 PALS1 PAMR1 PARD3 PARD6A PARN PARP6 PARVB PAX7 PCOLCE PCYT1A PDAP1 PDE3A PDGFA PDXK PGAM5 PGLYRP1 PHB1 PHF12 PHF13 PHF21A PHF8 PHKA2 PHLPP2 PHPT1 PIGT PIH1D1 PIKFYVE PINK1 PINX1 PIP4K2B PIWIL2 PJA2 PKNOX1 PLCH1 PLEKHH3 PLEKHM3 PLEKHO1 PLPPR3 PLRG1 PNKD PNLDC1 POLA2 POLD2 POLD3 POLR1A POLR3B POMC PPFIA2 PPFIBP1 PPFIBP2 PPIE PPM1G PPME1 PPP1R10 PPP1R13B PPP1R3D PPRC1 PPTC7 PRC1 PRDM2 PRDX5 PRICKLE1 PRKAG1 PRKCZ PRMT7 PRPF4 PRR11 PRR14 PSMC1 PSMD13 PSMG4 PTCD3 PTPN1 PTPN11 PTPN14 PTPRJ PXK PXMP2 PYGB QPCTL QSER1 RAB35 RAB4B RAB8A RAC1 RAD54L RANBP1 RANGRF RAP2B RAPH1 RBBP5 RBM22 RBPMS2 RC3H2 RCAN3 RCOR1 RDM1 RELL1 REPS2 REX1BD RFX5 RFXANK RGS8 RHOD RIMS3 RIT1 RNASEH1 RNF141 RNF149 RNF167 RNF168 RNF31 RNF38 RNF40 RNF8 RPH3AL RPIA RPL29 RPLP0 RPP21 RPS19BP1 RPS9 RPUSD2 RRN3 RRP8 RSL1D1 RSPH3 RSPO1 RTF1 RTN2 RUBCN RUVBL1 SALL4 SAP30BP SARS1 SATB1 SCAMP5 SCNM1 SCNN1G SCP2 SCRN1 SCTR SDF2L1 SEC23IP SEL1L SEPTIN11 SERAC1 SETD5 SETDB1 SEZ6L SF3A1 SFRP2 SFT2D2 SH3RF1 SHANK2 SHFL SHPRH SIN3A SIPA1 SIPA1L1 SIRAL1 SIVA1 SIX1 SIX3 SLA2 SLC10A3 SLC12A8 SLC16A11 SLC16A12 SLC17A8 SLC25A13 SLC25A26 SLC25A42 SLC26A5 SLC26A6 SLC30A4 SLC31A1 SLC35D2 SLC36A1 SLC37A1 SLC37A4 SLC38A7 SLC38A8 SLC41A2 SLC45A2 SLC48A1 SLC5A9 SLC60A1 SLC6A11 SLC7A10 SLC9A6 SLCO3A1 SLFNL1 SLURP1 SMARCAL1 SMARCC2 SMC1A SMCR8 SMG6 SMG7 SMPD2 SMTNL2 SNAP29 SNAP47 SNRPD3 SNTB2 SNX21 SNX22 SNX8 SOCS5 SPACA3 SPAG4 SPATC1L SPECC1L SPINK5 SPIRE1 SPMIP1 SPOP SPPL3 SRM SRPK1 SRRD SSH2 SSNA1 STAP2 STARD10 STAT2 STAU1 STEAP3 STK4 STMN3 STON1 STRIP2 STT3A STX11 STX19 STX1A SUPT16H SUPT7L SV2C SWAP70 SYTL1 TAB3 TADA3 TAF2 TAF4 TAFA3 TALDO1 TAPT1 TARBP1 TARBP2 TBC1D14 TBC1D2 TBC1D25 TBC1D30 TBC1D8 TCF7L2 TCP11 TCTA TDRD10 TEKT3 TENT4B TET2 TEX2 TFIP11 THAP1 THOC5 THYN1 TICRR TIMM13 TKFC TM2D2 TMEM131 TMEM147 TMEM208 TMEM219 TMEM223 TMEM234 TNIP1 TNNC1 TNPO3 TNRC6A TNRC6B TOE1 TOMM22 TOMM40L TPD52L1 TPH2 TPRG1L TRAP1 TRAPPC14 TRAPPC9 TRIB1 TRIM27 TRIM54 TRIP10 TRMT13 TRMT61A TRPT1 TSC1 TSPAN1 TSPAN5 TSR3 TTC1 TTC12 TTC19 TTC39A TTC7B TTC8 TTC9B TTLL4 TTLL5 TTPAL TUB TUBA3C TUBB2B TUBGCP2 TUFM TUT1 TXLNA TXN2 TXNRD2 U2AF1L4 UBAC2 UBAP1 UBAP2L UBASH3B UBE2J2 UBE2T UBL4A UBOX5 UBR1 UBR4 UBTF UBXN11 UBXN6 UBXN7 UFD1 UPF3A UQCC3 URB2 USH1C USP10 USP31 USP4 USP7 UTP6 UXS1 VAMP5 VARS1 VEGFB VIPAS39 VMAC VPS26B VPS26C WASF3 WDFY1 WDFY4 WDR11 WDR20 WDR24 WDR31 WDR48 WDR5 WDR54 WDR83OS WFDC1 WHR1 WIPI2 WNT2B WWC1 WWC3 XAB2 XKRX XPO5 XPO7 YKT6 YWHAG ZBTB11 ZBTB17 ZBTB34 ZBTB38 ZBTB8B ZC2HC1C ZC3H10 ZCCHC14 ZCWPW1 ZDHHC16 ZDHHC17 ZFP3 ZFP64 ZFYVE1 ZFYVE21 ZKSCAN8 ZNF19 ZNF215 ZNF22 ZNF248 ZNF317 ZNF346 ZNF449 ZNF471 ZNF507 ZNF526 ZNF574 ZNF593 ZNF622 ZNF646 ZNF664 ZNF821 ZNHIT1 ZNHIT2 ZNHIT3 ZNRD2 ZNRF1 ZPR1 ZRANB1 ZSCAN20 ZSWIM8

Column: 12864_2025_11291_MOESM2_ESM.xlsx-Table_S10-Table_S10_Summary_of_DEGs_in_sheep_oocytes_between_HO_and_MII_stage
Genes (1778): A1BG A1CF A2M AAMDC AAMP AARSD1 ABCG1 ABCG2 ABHD13 ABHD14A ABHD14B ABHD8 ACAA1 ACAA2 ACADS ACBD3 ACBD6 ACCS ACHE ACSL6 ACTL8 ACTN1 ACTN2 ACTRT1 ACVR1B ADA ADAD2 ADAMTS7 ADAMTSL2 ADAP1 ADD1 ADGB ADISSP ADM ADNP ADPRH ADPRS ADRA1D ADSL AEN AFAP1L2 AFDN AFF2 AFF4 AFG1L AGR2 AGRP AIP AJAP1 AK6 AKAP12 AKAP17A AKT1 AKT1S1 AKTIP ALDH1L2 ALDH3A1 ALDH4A1 ALG11 ALKBH3 ALKBH4 AMACR AMBP AMBRA1 AMFR AMIGO2 AMMECR1 AMN ANK1 ANKH ANKRD2 ANKRD22 ANKRD9 ANO10 ANXA1 ANXA2 ANXA4 AOX1 AP1B1 AP1S2 AP2A1 APOA1 APOA5 APOC3 APOE APOOL APRT ARAF AREG ARF1 ARFGAP3 ARG2 ARGLU1 ARHGAP21 ARHGAP23 ARHGAP32 ARHGDIB ARHGEF10L ARID3A ARL10 ARL14EP ARL2 ARL8A ARMC7 ARMCX1 ARRB2 ARRDC2 AS3MT ASB6 ASF1A ASL ASTL ASTN1 ATAD3A ATAT1 ATF3 ATF5 ATG16L1 ATG2A ATOX1 ATP13A1 ATP5F1A ATP5IF1 ATP5MC1 ATP6V0C ATP6V0E2 ATP6V1B1 ATP6V1B2 ATXN2L AUP1 AVPI1 AXIN1 AXL B2M B3GALT4 B3GAT3 B3GNT3 B4GALT2 BAD BAG1 BAHD1 BAIAP2 BARHL2 BARX1 BARX2 BAX BBC3 BBLN BBOX1 BCAM BCAR1 BCL3 BCL7B BCL7C BCL9L BCORL1 BCS1L BEX3 BEX4 BEX5 BHLHA9 BHLHE40 BLOC1S5 BLVRA BLVRB BNC1 BRI3 BRSK1 BTBD1 BTBD16 BTBD2 BTBD3 BTBD6 BTC BTG1 BTG2 BTG3 C10orf143 C12orf75 C19orf44 C19orf47 C1QL1 C1R C1S C1orf53 C1orf54 C1orf74 C2CD2L C3 C7orf25 C7orf57 C8G C8orf82 CABIN1 CABLES2 CACFD1 CACNA1B CACNB3 CACNG1 CACTIN CALD1 CALR3 CAMK1 CAMK2G CAMTA2 CAPN1 CAPN10 CAPN15 CARD9 CARHSP1 CARMIL3 CASKIN1 CASP7 CASP8 CAST CATSPER3 CAVIN3 CBX6 CBY2 CCDC102A CCDC106 CCDC117 CCDC137 CCDC3 CCDC32 CCDC40 CCDC42 CCDC68 CCDC9 CCDC97 CCL1 CCL26 CCN2 CCNDBP1 CCNP CCR2 CCSAP CCT3 CCT6A CD151 CD52 CD83 CD9 CDC20B CDC23 CDC34 CDC37 CDC50B CDCA8 CDH2 CDH4 CDH6 CDK2AP1 CDK2AP2 CDK5R2 CDKN1A CDKN1B CDKN1C CDKN3 CEBPB CEBPD CELF5 CELF6 CELSR1 CEND1 CEP131 CETN1 CFAP45 CFL1 CGRRF1 CHAC2 CHCHD10 CHD3 CHD7 CHERP CHMP2A CHPF2 CHRAC1 CHRNA9 CHST13 CHTF8 CIB3 CIC CIDEC CITED1 CITED4 CLCF1 CLCN7 CLDN10 CLDN15 CLEC3B CLIP3 CLMB CLPTM1 CLPTM1L CLSTN1 CLTB CLYBL CMC4 CMIP CMTM6 CMTM7 CNBD2 CNDP1 CNIH2 CNIH4 CNN1 CNOT1 CNOT3 CNPPD1 CNPY3 CNTFR CNTROB COASY COL4A1 COL4A2 COL8A2 COLGALT1 COLQ COMMD5 COMT COMTD1 COPS3 COPS6 COQ10A CORO1B COTL1 COX14 COX5A COXFA4L2 CPA4 CPA5 CPE CPM CRABP2 CREB3L1 CRH CRIP2 CRKL CRTAC1 CRTC1 CRTC3 CRYBB2 CRYGS CRYZL1 CSDC2 CSF2 CSGALNACT2 CSNK1E CSNK2B CSRP2 CSRP3 CST3 CSTB CT83 CTCFL CTDP1 CTF1 CTNNBIP1 CTNND1 CTSD CTSH CTSL CTXN1 CUL4A CUTC CUX2 CWF19L1 CXCL12 CYBA CYP11A1 CYP27A1 CYP27B1 CYP2E1 CYP8B1 DAB2 DAG1 DAGLA DAP DAPK3 DAZAP1 DBNL DBT DCAKD DCHS1 DCLK2 DCP1A DCP1B DCPS DCTN3 DDAH1 DDIT4 DDR1 DDX39A DDX47 DEDD2 DEF8 DELE1 DENND6B DERL3 DGAT2 DGCR2 DGKD DGKZ DHCR7 DHX34 DHX35 DIMT1 DIP2A DIPK1B DKKL1 DLX5 DMRT3 DMWD DNAAF11 DNAH12 DNAH14 DNAH6 DNAJA4 DNAJB8 DNAL4 DNPEP DOK5 DOK6 DOT1L DPAGT1 DPCD DPF1 DPP7 DRAP1 DRC3 DRG1 DTX3 DUS2 DUSP15 DUSP16 DUSP28 DUSP8 DVL3 DYDC1 DYNLT1 DYRK1B EBP ECE1 ECHDC3 EDEM1 EEF1AKMT1 EEF2K EFHD2 EFNB1 EGR1 EHBP1L1 EHMT1 EIF1 EIF2B4 EIF4EBP1 EIF4ENIF1 EIF5A EIF6 ELK1 ELL ELL3 ELOVL5 ELP3 EMC10 EMP3 EMSY EMX2 ENDOU ENG ENGASE ENHO ENO1 ENO3 ENTPD6 EPB41L1 EPHA10 EPHA2 EPHA5 EPHX2 EPN2 ERBB2 ERCC8 EREG ERF ERFE ERP27 ERP29 ERRFI1 ESR1 ESS2 ESYT2 EVA1B EXOC3L1 EXOC3L2 EXOSC6 F2R FAAP100 FAM107B FAM110B FAM133A FAM163A FAM181B FAM193A FAM20C FAM227B FAM229A FAM240C FAM241B FAM3C FAM53C FAM89B FANK1 FAP FASTKD5 FAU FBLN1 FBP2 FBRS FBXL14 FBXL6 FBXO40 FCER1G FDPS FDXACB1 FGF16 FGF17 FGFR1 FGFR1OP2 FGG FGL1 FGL2 FHL2 FHL3 FILIP1L FIZ1 FKBP11 FKBP8 FLNA FLRT2 FLT3LG FLYWCH2 FMNL1 FNTB FOSL1 FOXE3 FOXF2 FOXI3 FOXL2 FOXM1 FRAT1 FRMPD3 FRS3 FTH1 FUNDC1 FUNDC2 FURIN FUZ FXYD1 FXYD3 FXYD5 G0S2 GAB2 GABARAP GABARAPL1 GABRB3 GADD45B GALK2 GAREM2 GAS6 GATA2 GATA4 GATAD2A GATC GATD1 GBGT1 GCC1 GCDH GCG GCHFR GEM GET3 GFRA4 GFY GGACT GGPS1 GGT5 GHITM GID4 GINS4 GIT1 GJA4 GJB1 GJB2 GLIS2 GLRX3 GMFG GMPPB GNA12 GNB2 GOLT1A GOSR2 GPAT4 GPATCH3 GPATCH8 GPC1 GPD1 GPR161 GPR183 GPR27 GPR3 GPR62 GPR88 GPX2 GPX7 GRAMD1B GRB14 GREB1 GRHPR GRIA1 GRK6 GRM2 GSK3A GSTA4 GSTM3 GTF2A1 GTPBP1 GTPBP8 GTSF1 GUCD1 GUF1 GULP1 H1-0 H1-1 H1-10 H1-2 H1-3 H1-4 H1-5 H2AC20 H2AJ H2AX H2AZ1 H2BC5 H3-4 HABP2 HADHB HARBI1 HAUS4 HAUS5 HAUS7 HBQ1 HCN2 HCN3 HCN4 HDAC11 HDAC6 HDAC7 HDHD5 HDLBP HEBP1 HEBP2 HEMK2 HERPUD1 HES1 HGFAC HGH1 HHEX HIC1 HIC2 HIPK4 HIVEP3 HLX HMCES HMGA1 HMGN3 HMOX2 HMX2 HNRNPA0 HNRNPA2B1 HNRNPUL1 HOXA7 HOXB3 HOXC4 HOXC6 HOXC9 HOXD1 HPSE2 HS6ST2 HSD11B1 HSD17B3 HSD3B7 HSF2 HSPA1L HSPB1 HSPB3 HSPB6 HSPG2 HTR5A HTRA1 HYKK IBSP ICAM3 ICAM5 ICE1 ICMT ID1 ID2 ID4 IDUA IER3 IER5 IFFO2 IFI27L2 IFI44 IFI6 IFIH1 IFITM5 IFNAR2 IFRD2 IGF2R IGFALS IGFBP2 IGFBP3 IGFBP4 IGFBP5 IGFBP6 IGFBP7 IGHMBP2 IGSF11 IGSF8 IL10RB IL17RC IL19 IL27RA INAFM1 INHA INHBA INKA1 INO80E INPP5F INSL3 INTS15 IQCF3 IQCM IQSEC2 IRAG1 IRAK1 IRAK3 IRF2 IRF2BPL IRF9 IRS1 IRX1 ISG15 ISL2 ISY1 ITGB2 ITIH1 ITIH4 ITM2B ITPK1 JAML JOSD2 JUNB JUND KANK2 KAT2A KCNA2 KCNC2 KCND3 KCNE3 KCNG2 KCNK12 KCNK2 KCTD12 KCTD13 KCTD8 KIRREL3 KLC4 KLF10 KLF13 KLHDC10 KLHL24 KLHL25 KLHL31 KLHL40 KLK15 KLRG2 KMT5A KMT5C KRT8 KXD1 LAMA5 LAMTOR1 LAMTOR2 LAMTOR4 LANCL1 LANCL2 LARGE2 LCMT1 LCP2 LDB1 LDOC1 LFNG LGALS3 LGALS3BP LGR5 LHB LHX1 LIMD2 LIMK1 LIN7C LINGO1 LIPE LMO1 LPAR2 LPCAT1 LPCAT4 LPIN2 LRATD2 LRCH4 LRP1 LRP11 LRP12 LRP2BP LRP5 LRRC36 LRRC3B LRRC45 LRRC51 LRRC61 LRRC8A LRWD1 LTBP3 LUM LURAP1L LXN LY6E LYPLA2 LZTS2 LZTS3 MACROH2A2 MAFA MAFK MAGI2 MAGT1 MALSU1 MAN2C1 MAOA MAOB MAP1LC3A MAP3K11 MAP3K2 MAP3K6 MAP7D2 MAPK1 MAPK14 MAPK15 MAPK1IP1L MAPK8IP3 MAPRE3 MARCKS MARCKSL1 MARK1 MARK2 MAST1 MAZ MBD6 MBIP MBNL1 MBOAT1 MBOAT2 MCAT MCM2 MCOLN3 MCRIP1 MCRIP2 MDFIC MDGA1 MDH2 MDK MDP1 ME3 MED22 MED25 MED26 MEF2D MEGF8 MEIKIN METTL17 METTL24 METTL4 MEX3D MFAP2 MFAP3L MFN2 MGARP MGAT4B MGAT5B MGRN1 MGST1 MICU3 MIF MIIP MIMS2 MINK1 MKRN2OS MKX MLF2 MLH1 MLLT1 MLXIP MMP1 MMP12 MMP17 MNX1 MOB2 MOCS2 MORC2 MOS MPP4 MPST MRGBP MRGPRG MRI1 MRM1 MRO MROH8 MRPL14 MRPL3 MRPL30 MRPL33 MRPL35 MRPL37 MRPL38 MRPL4 MRPL40 MRPL48 MRPL51 MRPL55 MSI1 MSX1 MSX2 MT1A MTCH1 MTFP1 MTFR1L MTHFR MUL1 MUSTN1 MX1 MXD1 MXD4 MXRA8 MYBL2 MYC MYL11 MYL9 MYO1F MYO5B MYO9B MYOZ3 MYPN MZT2B NAA38 NAAA NAB2 NACC1 NACC2 NANOS1 NAPA NAPG NAPSA NAT14 NATD1 NBL1 NCDN NCKAP1L NCKAP5L NDEL1 NDN NDP NDRG1 NDUFA13 NDUFA8 NDUFA9 NDUFAF5 NDUFAF8 NEFM NELFB NENF NET1 NEXMIF NFAT5 NFE2L1 NFIC NGF NHERF1 NHSL3 NICOL1 NKG7 NKX1-1 NKX2-4 NKX2-8 NKX6-2 NLRP5 NLRP9 NME3 NOC4L NOD1 NOL6 NOSTRIN NOTUM NOVA1 NOXRED1 NPAS2 NPEPL1 NPHS1 NPPC NPTX2 NPY NPY1R NPY5R NR1H2 NR1H3 NR5A2 NR6A1 NREP NRG2 NRTN NSMF NUBP1 NUBP2 NUCB1 NUDT16 NUMA1 NUP62 NUPR1 NUPR2 NWD2 NXNL2 NXPH4 NYX OAF OAZ2 OCA2 OCSTAMP ODF1 OLIG1 OLR1 ORMDL2 OSER1 OTOS OTULIN OXT OXTR P2RX5 P2RY1 P3H1 P3H4 PAAF1 PACS1 PACS2 PAK6 PALMD PANX2 PAQR7 PARD6B PARM1 PAX8 PAXX PCDHGC3 PCED1B PCK1 PCMT1 PCOLCE2 PCSK1 PCSK1N PCYOX1L PDE10A PDE4A PDE7B PDGFRA PDHA1 PDIA3 PDK2 PDLIM4 PDXP PDZD11 PET100 PET117 PEX11B PEX14 PEX26 PEX5 PFDN1 PFKL PFKP PGAM5 PHACTR4 PHC2 PHF1 PHLDA1 PHOX2A PHYHIP PI15 PI4K2A PIAS4 PID1 PIH1D1 PIK3C2G PIK3R2 PIK3R3 PIM1 PIM3 PIP4K2A PIP4P2 PITX1 PKIB PKIG PLA2G2F PLAUR PLBD1 PLBD2 PLCB3 PLCD3 PLCL2 PLCXD2 PLD3 PLEKHA4 PLEKHA7 PLEKHO2 PLOD2 PLPP3 PLPPR2 PLS3 PLSCR1 PLXNA1 PLXNB2 PMEPA1 PNRC1 PODXL2 POFUT2 POFUT3 POLR1E POLR2A POLR2E POLR2G POLR2I POLR3F POSTN POU2F2 PPA1 PPA2 PPARD PPIA PPIC PPIL2 PPL PPM1L PPP1R11 PPP1R14A PPP1R1A PPP1R1C PPP1R35 PPP1R37 PPP1R3C PPP1R9B PPP2R3A PPP5C PPTC7 PQBP1 PRAF2 PRELID3A PRKACA PRKAG2 PRKAR2B PRKCA PRKCSH PRKCZ PRMT1 PRMT5 PRMT7 PRODH2 PROSER1 PRPS1L1 PRR12 PRR14 PRR15 PRR16 PRR19 PRR3 PRR5 PRR5L PRR7 PRRC2A PRRC2B PRRT4 PSAT1 PSMB5 PSMC2 PSMD3 PSME1 PSMG2 PTAR1 PTCRA PTF1A PTGES PTGIS PTH2 PTMS PTOV1 PTPA PTPN5 PTPRN PUS3 PVRIG PXN PYCR1 PYGM PYM1 QTRT1 R3HDM4 RAB11B RAB11FIP3 RAB13 RAB1B RAB20 RAB34 RAB35 RAB3IL1 RAB40C RAB43 RAB5B RAB7A RABL6 RAC1 RAC3 RAD23B RAD51 RAG1 RAI1 RALGDS RANBP1 RAP1GAP RARA RARRES2 RASD1 RASGRP2 RASL10A RASL11A RASSF1 RASSF3 RAVER1 RB1 RBM19 RBM24 RBM38 RBM43 RBP1 RBP4 RCAN1 RCBTB1 RCL1 RCOR2 REEP2 REEP4 REG4 RELT REM2 RENBP REPIN1 RERGL RETREG1 RETREG2 RFC3 RFFL RFLNB RFT1 RFWD3 RGCC RGN RGS16 RGS4 RGS7 RHBDL1 RHCG RHNO1 RHOC RHOG RING1 RIPPLY2 RITA1 RMI2 RNASEH2A RNASEK RNF114 RNF122 RNF126 RNF166 RNF182 RNF215 RNF24 RNPEP RNPEPL1 RP9 RPL17 RPL22 RPL26L1 RPL32 RPL37A RPL9 RPP40 RPS25 RPS26 RPS28 RPUSD1 RPUSD2 RREB1 RSRP1 RTL6 RTN4IP1 RTN4R RUBCN RUNDC1 RUNX1 RUNX2 RXFP3 RXRB RXYLT1 S100A11 S100A13 S100A14 S100A16 S100A2 S100A4 S100A5 SAMD4B SAMD5 SAMD8 SAP25 SAP30 SARM1 SASH1 SBK1 SBNO2 SCAF1 SCAMP4 SCG2 SCMH1 SCML4 SCOC SCRN2 SDC3 SDC4 SDF4 SDR16C5 SEC22C SELENOF SELENOM SELENON SELENOO SEMA4B SEMA6A SENP3 SERPINA1 SERPINA11 SERPINB1 SERPINB8 SERPINE1 SERPINF2 SERPING1 SERPINH1 SERPINI1 SERTAD2 SETD1A SETD1B SETD2 SETD6 SF3A2 SF3B4 SFRP2 SFRP4 SFT2D2 SFT2D3 SFTA2 SGK1 SH2B2 SH3BGRL3 SH3BP1 SH3BP2 SH3BP5 SH3BP5L SH3GLB2 SH3YL1 SHC4 SHD SHISA4 SHROOM4 SIGLECL1 SIK1 SIN3B SIRT6 SKI SKIL SLC12A4 SLC12A8 SLC18B1 SLC22A15 SLC22A17 SLC25A15 SLC25A17 SLC25A20 SLC25A22 SLC25A37 SLC29A4 SLC2A6 SLC35E1 SLC35E2B SLC35F2 SLC35G1 SLC38A1 SLC47A1 SLC51B SLC5A1 SLC66A1 SLC7A1 SLC7A8 SLC7A9 SLX9 SMAD4 SMAD6 SMARCD2 SMDT1 SMIM15 SMIM17 SMIM29 SMNDC1 SMTN SNAI1 SNAP29 SNRK SNRNP25 SNRNP70 SNRPA SNRPB SNRPD3 SOCS3 SOCS6 SOD1 SOD3 SORBS1 SORBS3 SOX12 SOX15 SOX18 SOX4 SP2 SPACDR SPARC SPATA19 SPATA2 SPATA2L SPATC1L SPATS2L SPC25 SPDYC SPINDOC SPMAP2 SPMIP7 SPNS3 SPON2 SPP1 SPRED1 SPRY4 SPRYD3 SRR SRRM3 SSBP4 SSC5D SSH1 ST3GAL3 ST3GAL4 ST6GALNAC6 ST8SIA1 ST8SIA5 STAC STAMBPL1 STAT4 STC1 STK25 STMN2 STMN3 STRA6 STRADA STRN4 STT3A STX10 STX3 STYX SUGP2 SUN2 SUPT4H1 SUPT7L SURF6 SUSD6 SVOPL SWSAP1 SYN1 SYNE4 SYNGR2 SYNPO TAB1 TAC1 TAC3 TAF15 TAF6 TAGLN2 TBC1D10A TBC1D17 TBC1D2 TBCA TBX4 TBXAS1 TCEAL1 TCEAL9 TCF15 TCF7 TCF7L1 TCIM TDRD10 TEAD3 TEDC2 TEFM TEKT1 TENT5A TENT5B TERB2 TERT TESK1 TET3 TEX35 TFF1 TFF2 TFPI2 TFPT TFRC TGFB1I1 TGFB3 TGFBR1 TGFBR3L TGM3 THAP2 THAP3 THAP7 THBS1 THEM6 THRA THSD7B TICAM1 TIMM10B TIMM9 TIMP1 TINAGL1 TJP3 TKTL2 TLE3 TLE5 TLX3 TM4SF1 TMC2 TMED9 TMEFF2 TMEM106A TMEM109 TMEM127 TMEM129 TMEM132A TMEM145 TMEM150A TMEM158 TMEM160 TMEM176B TMEM178A TMEM178B TMEM179B TMEM184B TMEM201 TMEM202 TMEM218 TMEM238 TMEM256 TMEM26 TMEM271 TMEM37 TMEM54 TMEM59 TMEM8B TMEM9 TMEM94 TMEM9B TMPRSS12 TNFAIP6 TNFRSF12A TNFRSF1A TNFRSF6B TNFSF12 TNIP2 TNRC18 TOLLIP TOMM40 TOR2A TOX2 TP53 TP53I13 TP53INP2 TPBGL TPD52L1 TPI1 TPM2 TPM4 TPRA1 TPT1 TRABD TRAK1 TRAPPC10 TRAPPC14 TRIM21 TRIM26 TRIM3 TRIM38 TRIM47 TRIM65 TRIP4 TRNP1 TRPC4AP TRPM3 TRPS1 TSC2 TSKU TSN TSPAN13 TSPAN15 TSPAN4 TSPAN5 TSPO TTC23L TTC36 TTL TTLL12 TTLL7 TUFM TUSC1 TWF2 TXNDC11 TXNIP U2AF1 U2AF2 UBAC1 UBALD1 UBALD2 UBE2D1 UBE2L6 UBE2O UBE2S UBE2U UBE2Z UBIAD1 UBOX5 UBQLN2 UBTD1 UCP2 UHRF1 ULK1 UNC13D UNC93B1 UNCX UNK UQCC2 UROD USE1 USF2 UTF1 UTRN VAMP2 VANGL2 VAT1L VAX1 VCL VEGFA VGLL4 VIM VMA21 VMP1 VPS37B VPS37C VPS37D VPS72 VWC2L WASL WBP2 WDFY2 WDPCP WDR1 WDR12 WDR31 WDR36 WDR4 WDR41 WDR91 WIPF2 WIZ WNT5B WNT7A WNT9A XAB2 XDH XKRX YIF1B YIPF6 YPEL4 YWHAG YWHAH ZBTB21 ZBTB25 ZBTB40 ZBTB7A ZC3H4 ZCCHC3 ZDHHC8 ZDHHC9 ZEB2 ZFAND2A ZFHX2 ZFP3 ZFP36 ZFP36L2 ZFPM1 ZFYVE21 ZHX1 ZMIZ1 ZMIZ2 ZNF146 ZNF219 ZNF226 ZNF234 ZNF235 ZNF280D ZNF358 ZNF366 ZNF367 ZNF385B ZNF385D ZNF395 ZNF404 ZNF41 ZNF444 ZNF503 ZNF536 ZNF565 ZNF574 ZNF575 ZNF580 ZNF622 ZNF639 ZNF667 ZNF688 ZNF703 ZNF771 ZNF777 ZNF783 ZNF787 ZNRD2 ZP4 ZSWIM9 ZYX ZZEF1

Column: 12864_2025_11291_MOESM2_ESM.xlsx-Table_S15-Table_S15_Functional_enrichment_analysis_of_175_overexpressed_signature_genes
Genes (168): ABCD2 ABHD18 ACSL5 ACSM3 ADAM22 AK6 ALB ANAPC10 ANGPTL3 ANXA10 APOOL ARSJ ATP23 ATP5MK BBIP1 BDH2 BEX5 BORCS7 C1D CALB1 CCDC148 CCDC175 CCNC CCSER1 CD69 CEBPZOS CEP19 CLEC6A CLRN1 COL24A1 COXFA4 CPNE8 CRISP3 CXXC4 DBT DEFB129 DHX15 DMRTA1 DNAAF6 DNAJC24 DNTT DPP10 DRC8 EAF2 FABP9 FASTKD1 FGL2 FKBP7 FKTN GKAP1 GLS GMFB GNGT1 GPX8 GSAP GXYLT2 HEMGN HERC4 HMGN5 HS6ST2 IGFBP7 IGIP IKBIP IL18 IMMP1L INPP4B IRX2 KANSL1L KBTBD3 KGD4 KLF10 KRT222 LLPH LPAR6 LRRC72 LRRTM4 LSM5 LSM8 LXN LYPLA1 LYRM7 MBIP MCTS1 MDGA2 MMADHC MPP4 MRLN MRPL42 MRPL47 MRPS18C MYC MYOZ1 NDUFA5 NDUFB3 NDUFB4 NDUFB6 NDUFS4 NKAIN2 NT5E OGN PAXBP1 PCLAF PDCD10 PDGFB PFN2 PLA2G1B PLSCR5 PMCH PMP2 POLR2K PPP2R5A PPP3CB PRDM10 PRL PSMA1 PSMA3 PTH RAD9B RGS18 RIDA RNF11 RPL17 RPL22 RPL36AL RPL9 RPS12 RRAGB SERPINA7 SF3B6 SGPP1 SH2D1A SLC27A6 SLC2A5 SLC30A6 SMIM18 SMIM26 SMPDL3A SNRPG SPATA1 SPEF2 SPIC ST8SIA4 STAP1 SUB1 SULT1B1 TBC1D12 TBC1D4 TBK1 TCEAL9 TFB2M THAP6 TM4SF20 TM4SF4 TMCO2 TPRKB TPT1 TSLIG1 TSPAN6 TSPYL1 TXNDC8 UTS2B VIP VPS54 WASF1 ZBTB6 ZFP2 ZNF277 ZNF41

Column: 12864_2025_11291_MOESM2_ESM.xlsx-Table_S16-Table_S16_Summary_of_oocyte-secreted_factors_information_based_on_the_Human_Protein_Atlas_database; 12864_2025_11291_MOESM2_ESM.xlsx-Table_S16-Unnamed_2
Genes (103): ANG AOAH AREG ARSL ATM AURKA AURKC BCL2 BMP15 BNC1 BRCA2 BTN1A1 CD46 CDC25B CIC DAZL DCAF4L1 DMC1 DMRT1 EDN1 EDNRA EHMT2 EREG FAIM2 FBXO5 FIGLA FOXL2 GBX1 GDF9 GRIA3 H1-8 IGF1 INHBB INSL3 IRF8 KHDC3L KMT2D LGR5 MEIOC MIOS MOB4 NLRP5 NLRP8 NMRK2 NOBOX NPM2 NPPC NPR2 OOEP OOSP1 OOSP2 OOSP3 OOSP4A OOSP4B OVGP1 OXT PABPC1L PANX1 PANX2 PARN PCM1 PDCL PDE3A PDE5A PGK1 PGK2 POMZP3 PPP2R1A PTK2B R3HDML REC8 RGS21 RPS6KA2 SALL4 SHB SIRT2 SOHLH1 SOHLH2 SPA17 SPAM1 TDRD1 TP63 TRIP13 TUBB8 TUT4 TUT7 VSIG4 WASHC5 WBP2NL WDR77 WEE2 WNT4 WNT7A YBX2 YTHDC2 YTHDF2 ZAR1 ZAR1L ZGLP1 ZP1 ZP2 ZP3 ZP4
